Paper: PMC5423484
Source: Rummagene, which extracts columns of genes from supplementary tables. Genes are given as human symbols even where the study used another organism, and not in the table's order.

Column: biomedicines-02-00001.nxml--Target
Caption: with the details of targets, cytotoxic drugs, therapeutic area, and status is given in **Table 1**  Examples of antibody-drug conjugates in late clinical development (grouped by conjugation methods and drug release mechanisms)CD30GPNMBCD22PSMAHer2CD74CD33CD138CD19CD56
Genes (9): CD19, CD22, CD33, CD74, FOLH1, GPNMB, NCAM1, SDC1, TNFRSF8
